Source: Rummagene, which extracts columns of genes from supplementary tables. Genes are given as human symbols even where the study used another organism, and not in the table's order.

Genes (189): ALDH1L1, ALDH1L2, ALKBH8, AMT, ASH1L, ASH2L, ASMT, ASMTL, BCDIN3D, BHMT, BHMT2, BUD23, CAMKMT, CARM1, CMTR1, CMTR2, COMT, COMTD1, COQ3, COQ5, CXXC1, DIMT1, DMGDH, DNMT1, DNMT3A, DNMT3B, DOT1L, DPH5, ECE2, EED, EEF1AKMT1, EEF1AKMT2, EEF1AKMT3, EHMT1, EHMT2, EMG1, ETFBKMT, EZH1, EZH2, FBL, FBXO11, FTSJ1, FTSJ3, GAMT, GART, GNMT, HEMK1, HEMK2, HENMT1, HNMT, IBA57, ICMT, INMT, IRF4, KMT2A, KMT2B, KMT2C, KMT2D, KMT2E, KMT5A, KMT5B, KMT5C, LCMT1, LCMT2, LRTOMT, MEN1, MEPCE, METTL1, METTL13, METTL14, METTL15, METTL17, METTL18, METTL21A, METTL21C, METTL22, METTL23, METTL24, METTL25, METTL25B, METTL2A, METTL2B, METTL3, METTL4, METTL5, METTL6, METTL8, MGMT, MRM1, MRM2, MRM3, MTR, NDUFAF5, NDUFAF7, NOP2, NSD1, NSD2, NSD3, NSUN2, NSUN3, NSUN4, NSUN5, NSUN6, NSUN7, NTMT1, NTMT2, PCMT1, PCMTD1, PCMTD2, PDPR, PEMT, PNMT, PRDM1, PRDM10, PRDM12, PRDM13, PRDM14, PRDM15, PRDM2, PRDM4, PRDM5, PRDM6, PRDM7, PRDM8, PRDM9, PRMT1, PRMT2, PRMT3, PRMT5, PRMT6, PRMT7, PRMT8, RBBP5, RNMT, RRP8, SAMTOR, SARDH, SETD1A, SETD1B, SETD2, SETD3, SETD4, SETD6, SETD7, SETD9, SETDB1, SETDB2, SETMAR, SMYD1, SMYD2, SMYD3, SMYD4, SMYD5, SUV39H1, SUV39H2, SUZ12, TARBP1, TFB1M, TFB2M, TGS1, THUMPD2, THUMPD3, TMT1A, TMT1B, TPMT, TRDMT1, TRMT1, TRMT10A, TRMT10B, TRMT10C, TRMT11, TRMT112, TRMT13, TRMT1L, TRMT2A, TRMT2B, TRMT44, TRMT5, TRMT61A, TRMT61B, TRMT9B, TRMU, TYMS, TYW2, TYW3, WDR4, WDR5, WDR82, ZCCHC4
Column: 41419_2023_5720_MOESM3_ESM.xlsx-GO0008168_METHYLTRANSFERASE_ACT-Unnamed_1; 41419_2023_5720_MOESM3_ESM.xlsx-GO0008168_METHYLTRANSFERASE_ACT-Unnamed_14
Caption: latter only significantly enriched by MCIDAS (Fig. 1D, Supplementary Fig. S2, and Supplementary Table **S3**)  Supplementary Table S3

Genes (136): ALDH1L1, ALDH1L2, ALKBH8, AMT, ASH1L, ASH2L, ASMT, ASMTL, BHMT, BHMT2, BUD23, CARM1, COMT, COMTD1, COQ3, COQ5, CXXC1, DMGDH, DNMT1, DNMT3A, DNMT3B, DOT1L, DPH5, ECE2, EED, EHMT1, EHMT2, EMG1, EZH1, EZH2, FBL, FBXO11, FTSJ1, FTSJ3, GAMT, GART, GNMT, HEMK1, HNMT, ICMT, INMT, IRF4, KMT5A, KMT5B, KMT5C, LCMT1, LCMT2, MEN1, METTL1, METTL2A, METTL2B, METTL3, METTL4, METTL5, METTL6, METTL8, MGMT, MRM1, MRM2, MRM3, MTR, NSD1, NSD2, NSD3, NSUN2, NSUN3, NSUN4, NSUN5, NSUN6, NSUN7, PCMT1, PCMTD1, PCMTD2, PDPR, PEMT, PNMT, PRDM1, PRDM10, PRDM12, PRDM13, PRDM14, PRDM15, PRDM2, PRDM4, PRDM5, PRDM6, PRDM7, PRDM8, PRDM9, PRMT1, PRMT2, PRMT3, PRMT5, PRMT6, PRMT7, PRMT8, RBBP5, RNMT, SARDH, SETD1A, SETD1B, SETD2, SETD3, SETD4, SETD6, SETD7, SETDB1, SETDB2, SETMAR, SMYD1, SMYD2, SMYD3, SMYD4, SMYD5, SUV39H1, SUV39H2, SUZ12, TARBP1, TFB1M, TFB2M, THUMPD2, THUMPD3, TMT1A, TMT1B, TPMT, TRMT1, TRMT5, TRMT9B, TRMU, TYMS, TYW2, TYW3, WDR4, WDR5, WDR82, ZCCHC4
Column: 41419_2023_5720_MOESM3_ESM.xlsx-GO0008168_METHYLTRANSFERASE_ACT-Unnamed_2; 41419_2023_5720_MOESM3_ESM.xlsx-GO0008168_METHYLTRANSFERASE_ACT-Unnamed_15
Caption: latter only significantly enriched by MCIDAS (Fig. 1D, Supplementary Fig. S2, and Supplementary Table **S3**)  Supplementary Table S3

Genes (482): AAAS, AATF, ABCA2, ACTR1A, ACTR1B, AHI1, AJUBA, AK5, AKAP11, AKAP9, ALDOB, ALMS1, ALS2, ANKRD26, APC, APEX1, ARFGEF2, ARHGEF10, ARL2, ARL2BP, ARL3, ARL6, ATF4, ATP6V0D1, ATP6V1D, AUNIP, AURKA, AXIN2, B9D1, B9D2, BAALC, BBS2, BBS4, BBS5, BBS7, BBS9, BCL2L1, BICDL1, BIRC5, BIRC6, BLOC1S2, BOD1, BRCA1, BRCA2, BRSK1, BRSK2, BUB1B, C10orf90, C2CD3, CAMK2B, CASP8, CBY1, CC2D1A, CC2D2A, CCDC14, CCDC15, CCDC28B, CCDC61, CCDC77, CCDC85B, CCDC92, CCHCR1, CCNB1, CCNB2, CCNF, CCP110, CCSAP, CCT4, CCT5, CCT8, CDC14A, CDC16, CDC20, CDC25B, CDC27, CDC42, CDC42BPG, CDC45, CDCA8, CDK1, CDK2, CDK5RAP2, CDKL2, CEP104, CEP112, CEP120, CEP128, CEP135, CEP152, CEP164, CEP170, CEP19, CEP192, CEP20, CEP250, CEP290, CEP295, CEP350, CEP41, CEP43, CEP44, CEP55, CEP57, CEP57L1, CEP63, CEP68, CEP70, CEP72, CEP76, CEP78, CEP85, CEP85L, CEP89, CEP95, CEP97, CETN1, CETN2, CETN3, CHD3, CHD4, CHEK1, CHMP1A, CIMAP3, CIRSR, CKAP2, CKAP2L, CKAP5, CLASP1, CLASP2, CLEC11A, CLIC4, CLIC5, CLIP1, CNTLN, CNTRL, CNTROB, COP1, CPAP, CPLANE2, CRMP1, CROCC, CSK, CSNK1A1, CSNK1D, CSPP1, CTAG2, CTDP1, CTNNB1, CYS1, DCAF12, DCLRE1B, DCTN1, DCTN2, DCTN3, DCTN4, DCTN5, DCTN6, DDHD2, DHX9, DIS3L, DISC1, DLGAP5, DPF2, DRC4, DTL, DYNC1H1, DYNC1I2, DYNC1LI1, DYNC1LI2, DYNC2LI1, DYNLL1, DYNLL2, DYNLRB1, DZIP1, DZIP1L, ECPAS, ERCC6L2, ESPL1, EVC, EVC2, EVI5, EXOC7, EZR, FAM110A, FAM110B, FAM110C, FAM161A, FBF1, FBXL7, FBXO40, FBXW11, FEZ1, FLII, FLOT1, FRY, FSD1, FTCD, G6PD, GNAI1, GNAI2, GNAI3, GSK3B, HARBI1, HASPIN, HAUS1, HAUS2, HAUS3, HAUS5, HAUS6, HAUS7, HAUS8, HEPACAM2, HIPK2, HOOK2, HOOK3, HSD17B14, HYLS1, IFT140, IFT20, IFT46, IFT56, IFT57, IFT74, IFT80, IFT81, IFT88, IL1RN, IQCB1, IST1, JTB, KATNA1, KATNB1, KDM4A, KEAP1, KIAA0586, KIAA0753, KIF13A, KIF15, KIF18A, KIF20B, KIF23, KIF24, KIF2A, KIF2B, KIF3A, KIF3B, KIFAP3, KIFC1, KIFC3, KLHL22, KLHL41, KNCN, KPTN, KRT18, LATS1, LATS2, LCA5, LCK, LRRC45, LRRCC1, LZTS2, MAD1L1, MAK, MAP10, MAP2K1, MAP3K11, MAP7D3, MAPK1, MAPRE1, MARCKS, MARK4, MASTL, MCM3, MCPH1, MDH1, MEAF6, MIB1, MID2, MKKS, MKS1, MLPH, MPHOSPH9, MPLKIP, MTUS1, MTUS2, MVB12A, MZT1, MZT2A, NAA11, NAF1, NCAPG, NDE1, NDEL1, NDN, NDRG1, NDRG2, NEDD1, NEK1, NEK2, NEK6, NEK7, NEURL4, NFE2L2, NFU1, NHERF1, NIN, NINL, NIT2, NME7, NPHP4, NPM1, NUBP2, NUDCD2, NUDT21, ODF2, ODF2L, OFD1, OGT, PAFAH1B1, PAN3, PARP3, PAX2, PCGF5, PCIF1, PCM1, PCNT, PDCD6IP, PDE4D, PHF1, PIBF1, PKD2, PKHD1, PLA2G3, PLA2G6, PLEKHA7, PLK1, PLK2, PLK3, PLK4, POC1A, POC1B, POC5, POLR3H, PPP1R12A, PPP1R42, PPP2R3C, PPP4C, PPP4R2, PPP4R3A, PPP4R3B, PRKACA, PRKACB, PRKAR2A, PRKAR2B, PROCR, PSEN1, PSEN2, PSKH1, PSMA1, PTK2, PTPN23, PXK, RAB11FIP3, RAB11FIP5, RAB3GAP1, RAB3IP, RAB8A, RABGAP1, RABL6, RANBP1, RAP1GAP2, RASSF1, RASSF10, RASSF7, RBBP6, RBM39, RELB, RGCC, RGS14, RIC8B, RMDN1, RNF19A, ROCK1, ROCK2, RPGR, RPGRIP1L, RPP25, RPS7, RTRAF, RTTN, RUVBL1, SAC3D1, SASS6, SCYL1, SDCCAG8, SERPINB6, SFI1, SGO1, SKA1, SLAIN2, SLF1, SLMAP, SMAD4, SNCG, SNX10, SORBS1, SPAST, SPATC1, SPDL1, SPECC1L, SPICE1, SSNA1, STARD9, STIL, STX1B, SYTL4, TACC1, TACC2, TACC3, TBC1D31, TBCCD1, TCEA2, TCHH, TCHP, TCTN1, TCTN2, TFAP2A, THAP11, TLN1, TMEM216, TMEM67, TNFAIP3, TNKS, TNKS2, TOP2A, TOPBP1, TOPORS, TPGS1, TRAF5, TRIOBP, TRIP4, TRNT1, TSEN2, TSKS, TSPYL2, TSSK2, TTBK2, TTC19, TTC28, TTC8, TTLL11, TTLL4, TTLL5, TTLL6, TTLL7, TTLL9, TUBD1, TUBE1, TUBG1, TUBG2, TUBGCP2, TUBGCP3, TUBGCP4, TUBGCP5, TUBGCP6, TXNDC9, UNC119, USP2, USP20, USP33, UXT, VPS37A, WDR19, WDR35, WEE2, WRAP73, WRN, YES1, YIF1A, ZFYVE26, ZNF274, ZNF365
Column: 41419_2023_5720_MOESM3_ESM.xlsx-GO0005815_MICROTUBULE_ORGANIZIN-Unnamed_1; 41419_2023_5720_MOESM3_ESM.xlsx-GO0005815_MICROTUBULE_ORGANIZIN-Unnamed_14
Caption: latter only significantly enriched by MCIDAS (Fig. 1D, Supplementary Fig. S2, and Supplementary Table **S3**)  Supplementary Table S3

Genes (382): AAAS, AATF, ABCA2, ACTR1A, ACTR1B, AHI1, AK5, AKAP11, AKAP9, ALDOB, ALMS1, ALS2, ANKRD26, APC, APEX1, ARFGEF2, ARHGEF10, ARL2, ARL2BP, ARL3, ARL6, ATF4, ATP6V0D1, ATP6V1D, AURKA, AXIN2, BAALC, BBS2, BBS4, BBS5, BBS7, BCL2L1, BICDL1, BIRC5, BIRC6, BLOC1S2, BRCA1, BRCA2, BRSK1, BRSK2, BUB1B, CAMK2B, CASP8, CC2D1A, CCDC14, CCDC15, CCDC28B, CCDC77, CCDC85B, CCDC92, CCHCR1, CCNB1, CCNB2, CCNF, CCT4, CCT5, CCT8, CDC14A, CDC16, CDC20, CDC25B, CDC27, CDC42, CDC42BPG, CDCA8, CDK2, CDK5RAP2, CDKL2, CEP135, CEP152, CEP164, CEP170, CEP192, CEP250, CEP290, CEP295, CEP350, CEP43, CEP55, CEP57, CEP63, CEP68, CEP70, CEP72, CEP76, CEP78, CETN1, CETN2, CETN3, CHD3, CHD4, CHEK1, CKAP2, CKAP2L, CKAP5, CLASP1, CLASP2, CLEC11A, CLIC4, CLIC5, CNTROB, COP1, CPAP, CRMP1, CROCC, CSK, CSNK1A1, CSNK1D, CSPP1, CTAG2, CTDP1, CTNNB1, CYS1, DCLRE1B, DCTN1, DCTN2, DCTN3, DCTN4, DCTN5, DCTN6, DDHD2, DHX9, DISC1, DPF2, DRC4, DTL, DYNC1H1, DYNC1I2, DYNC1LI1, DYNC1LI2, DYNC2LI1, DYNLL1, DYNLL2, DYNLRB1, DZIP1, DZIP1L, ECPAS, ESPL1, EVC, EVC2, EVI5, EXOC7, FAM110C, FBF1, FBXL7, FBXO40, FBXW11, FEZ1, FLII, FLOT1, FRY, FSD1, FTCD, G6PD, GNAI1, GNAI2, GNAI3, GSK3B, HASPIN, HIPK2, HOOK2, HOOK3, HYLS1, IFT140, IFT20, IFT56, IFT57, IFT74, IFT80, IFT81, IFT88, IL1RN, IQCB1, JTB, KATNA1, KATNB1, KEAP1, KIAA0586, KIAA0753, KIF13A, KIF15, KIF18A, KIF23, KIF24, KIF2A, KIF2B, KIF3A, KIF3B, KIFAP3, KIFC1, KIFC3, KLHL22, KPTN, KRT18, LATS1, LATS2, LCA5, LCK, LRRC45, LRRCC1, LZTS2, MAD1L1, MAK, MAP2K1, MAP3K11, MAPK1, MAPRE1, MARCKS, MARK4, MASTL, MCM3, MCPH1, MDH1, MIB1, MID2, MKKS, MKS1, MLPH, MPHOSPH9, MTUS1, NCAPG, NDE1, NDEL1, NDN, NDRG1, NDRG2, NEDD1, NEK1, NEK2, NEK6, NEK7, NFE2L2, NHERF1, NIN, NIT2, NME7, NPHP4, NPM1, NUBP2, NUDCD2, NUDT21, ODF2, ODF2L, OFD1, OGT, PAFAH1B1, PAN3, PARP3, PAX2, PCGF5, PCM1, PCNT, PDCD6IP, PDE4D, PHF1, PKD2, PKHD1, PLA2G3, PLA2G6, PLEKHA7, PLK1, PLK2, PLK3, PLK4, POLR3H, PPP1R12A, PPP4C, PPP4R2, PPP4R3A, PPP4R3B, PRKACA, PRKACB, PRKAR2A, PRKAR2B, PROCR, PSEN1, PSEN2, PSKH1, PSMA1, PTK2, PTPN23, PXK, RAB11FIP3, RAB11FIP5, RAB3GAP1, RAB3IP, RAB8A, RABGAP1, RANBP1, RASSF1, RASSF7, RBBP6, RBM39, RELB, RGS14, RIC8B, ROCK1, ROCK2, RPGR, RPP25, RPS7, RTTN, RUVBL1, SAC3D1, SASS6, SCYL1, SDCCAG8, SERPINB6, SFI1, SGO1, SLAIN2, SLF1, SLMAP, SMAD4, SNCG, SNX10, SORBS1, SPAST, SPATC1, SSNA1, STARD9, STIL, SYTL4, TACC1, TACC2, TACC3, TBCCD1, TCEA2, TCHH, TCHP, TFAP2A, THAP11, TLN1, TMEM67, TNFAIP3, TNKS, TNKS2, TOP2A, TOPBP1, TOPORS, TRAF5, TRIOBP, TRIP4, TRNT1, TSEN2, TSKS, TSPYL2, TSSK2, TTBK2, TTC19, TTC28, TTC8, TTLL11, TTLL4, TTLL5, TTLL6, TTLL7, TTLL9, TUBD1, TUBE1, TUBG1, TUBG2, TUBGCP2, TUBGCP3, TUBGCP5, TUBGCP6, TXNDC9, UNC119, USP2, USP20, USP33, UXT, VPS37A, WDR19, WDR35, WEE2, WRN, YES1, YIF1A, ZFYVE26, ZNF274, ZNF365
Column: 41419_2023_5720_MOESM3_ESM.xlsx-GO0005815_MICROTUBULE_ORGANIZIN-Unnamed_2; 41419_2023_5720_MOESM3_ESM.xlsx-GO0005815_MICROTUBULE_ORGANIZIN-Unnamed_15
Caption: latter only significantly enriched by MCIDAS (Fig. 1D, Supplementary Fig. S2, and Supplementary Table **S3**)  Supplementary Table S3

Genes (289): ABCA4, ACTL7A, ADCY3, ADCY5, ADCY6, AHI1, AK1, AK2, AKAP3, AKAP4, ALMS1, ANKMY2, ANXA1, APP, ARL13B, ARL3, ARL6, ARR3, ATP2B2, ATP6V1D, B9D1, B9D2, BBS1, BBS10, BBS12, BBS2, BBS4, BBS5, BBS7, BBS9, BEST2, CABS1, CABYR, CASK, CATSPER1, CATSPER3, CATSPER4, CATSPERB, CATSPERD, CAV1, CC2D2A, CCDC40, CCSAP, CDHR1, CDK20, CEP164, CEP20, CEP250, CEP290, CEP41, CETN1, CETN2, CETN3, CFAP20, CFAP221, CLTB, CNGA3, CNGB3, CPLANE2, CROCC, CYRIB, CYS1, DAW1, DHRS3, DLD, DNAAF1, DNAAF11, DNAAF19, DNAH1, DNAH10, DNAH11, DNAH12, DNAH14, DNAH2, DNAH3, DNAH5, DNAH6, DNAH7, DNAH8, DNAH9, DNAI1, DNAI2, DNAL4, DRC1, DRC4, DRC7, DYNC2H1, DYNC2I1, DYNC2LI1, DZIP1, DZIP1L, EFHC1, ENKUR, EPS15, EVC, EVC2, FAM161A, FLACC1, FSCB, GAPDHS, GLI1, GLI2, GLI3, GLIPR1L1, GNAT1, GNAT2, GNAT3, GNB1, GNGT1, GPR161, GRK1, GRXCR1, GUCA1A, GUCA1B, GUCA1C, GUCY2D, GUCY2F, HIF1A, HNF1A, HTR6, IFT140, IFT172, IFT20, IFT25, IFT27, IFT38, IFT46, IFT52, IFT56, IFT57, IFT70A, IFT74, IFT80, IFT81, IFT88, INHA, INPP5E, INVS, IQCB1, IQUB, KCTD10, KIF19, KIF27, KIF3A, KIF5B, KIF7, KLC2, KLC3, KNCN, LCA5, LDHA, LDHC, MACIR, MAK, MAPT, MCHR1, MERTK, MKKS, MKS1, MYO3B, MYO5A, MYO7A, MYOC, NAPEPLD, NAXE, NEK8, NHERF1, NME5, NPHP1, NPHP3, NPHP4, OCRL, ODAD1, ODF2, ODF4, OFD1, OPN1SW, OXCT2, PACRG, PAFAH1B1, PCARE, PCDH15, PDC, PDE6A, PDE6B, PDE6G, PDZD7, PHLPP2, PKD1L1, PKD2, PKHD1, PKM, PPEF2, PRKACA, PRKCA, PROM1, PROM2, PRPH, PSEN1, PSEN2, PTCH1, PTGS1, PTPDC1, PTPN23, PTPRK, RAB10, RAB27A, RAB8A, RHO, ROM1, ROPN1B, ROPN1L, RP1, RP1L1, RP2, RPGR, RPGRIP1, RPGRIP1L, RSPH4A, RSPH9, RTTN, SAG, SEPTIN4, SHANK2, SHANK3, SLC25A31, SLC26A3, SLC9C1, SMO, SNTN, SORD, SPA17, SPAG16, SPAG17, SPAG4, SPAG6, SPEF1, SPEF2, SSTR3, STOML3, SUFU, TAS2R4, TAS2R43, TAS2R46, TBC1D32, TBCC, TCTN1, TCTN2, TEKT1, TEKT2, TEKT3, TEKT4, TEKT5, TIMP2, TMEM138, TMEM17, TMEM216, TMEM231, TMEM237, TMEM67, TOPORS, TPGS1, TRPV4, TSGA10, TSPEAR, TSSK1B, TTBK2, TTC8, TTLL11, TTLL3, TTLL4, TTLL5, TTLL6, TTLL7, TTLL8, TTLL9, TUBB4A, TUBG1, TULP1, TULP3, TXNDC2, UMOD, UNC119B, USH1C, WDPCP, WDR11, WDR19, WDR35, WHRN
Column: 41419_2023_5720_MOESM3_ESM.xlsx-GO0005929_CILIUM-Unnamed_1
Caption: latter only significantly enriched by MCIDAS (Fig. 1D, Supplementary Fig. S2, and Supplementary Table **S3**)  Supplementary Table S3

Genes (232): ABCA4, ACTL7A, ADCY3, ADCY5, ADCY6, AHI1, AK1, AK2, AKAP3, AKAP4, ALMS1, ANKMY2, ANXA1, APP, ARL13B, ARL3, ARL6, ARR3, ATP2B2, ATP6V1D, BBS1, BBS10, BBS2, BBS4, BBS5, BBS7, CABYR, CASK, CATSPER1, CATSPER3, CATSPER4, CAV1, CCDC40, CEP164, CEP250, CEP290, CETN1, CETN2, CETN3, CLTB, CNGA3, CNGB3, CROCC, CYRIB, CYS1, DHRS3, DLD, DNAAF11, DNAAF19, DNAH1, DNAH10, DNAH11, DNAH12, DNAH14, DNAH2, DNAH3, DNAH5, DNAH6, DNAH7, DNAH8, DNAH9, DNAI1, DNAI2, DNAL4, DRC4, DYNC2H1, DYNC2I1, DYNC2LI1, DZIP1, DZIP1L, EFHC1, EPS15, EVC, EVC2, FLACC1, GAPDHS, GLI1, GLI2, GLI3, GLIPR1L1, GNAT1, GNAT2, GNAT3, GNB1, GNGT1, GPR161, GRK1, GUCA1A, GUCA1B, GUCA1C, GUCY2D, GUCY2F, HIF1A, HTR6, IFT140, IFT172, IFT20, IFT38, IFT52, IFT56, IFT57, IFT70A, IFT74, IFT80, IFT81, IFT88, INHA, INPP5E, INVS, IQCB1, KCTD10, KIF19, KIF27, KIF3A, KIF5B, KIF7, KLC2, KLC3, LCA5, LDHA, LDHC, MAK, MAPT, MCHR1, MERTK, MKKS, MKS1, MYO3B, MYO5A, MYO7A, MYOC, NAXE, NEK8, NHERF1, NME5, NPHP1, NPHP3, NPHP4, OCRL, ODAD1, ODF2, ODF4, OFD1, OPN1SW, OXCT2, PACRG, PAFAH1B1, PCDH15, PDC, PDE6A, PDE6B, PDE6G, PDZD7, PKD1L1, PKD2, PKHD1, PPEF2, PRKACA, PRKCA, PROM1, PROM2, PRPH, PSEN1, PSEN2, PTCH1, PTGS1, PTPDC1, PTPN23, PTPRK, RAB10, RAB27A, RAB8A, RHO, ROM1, ROPN1B, ROPN1L, RP1, RP1L1, RP2, RPGR, RPGRIP1, RTTN, SAG, SEPTIN4, SHANK2, SHANK3, SLC25A31, SLC26A3, SMO, SORD, SPA17, SPAG16, SPAG17, SPAG4, SPAG6, SSTR3, STOML3, SUFU, TAS2R4, TAS2R43, TAS2R46, TBCC, TEKT1, TEKT2, TEKT3, TEKT4, TIMP2, TMEM138, TMEM17, TMEM67, TOPORS, TRPV4, TSGA10, TTBK2, TTC8, TTLL11, TTLL3, TTLL4, TTLL5, TTLL6, TTLL7, TTLL9, TUBG1, TULP1, TULP3, TXNDC2, UMOD, UNC119B, USH1C, WDR19, WDR35, WHRN
Column: 41419_2023_5720_MOESM3_ESM.xlsx-GO0005929_CILIUM-Unnamed_2
Caption: latter only significantly enriched by MCIDAS (Fig. 1D, Supplementary Fig. S2, and Supplementary Table **S3**)  Supplementary Table S3

Genes (288): ABCA4, ACTL7A, ADCY3, ADCY5, ADCY6, AHI1, AK1, AK2, AKAP3, AKAP4, ALMS1, ANKMY2, ANXA1, APP, ARL13B, ARL3, ARL6, ARR3, ATP2B2, ATP6V1D, B9D1, B9D2, BBS1, BBS10, BBS12, BBS2, BBS4, BBS5, BBS7, BBS9, BEST2, CABS1, CABYR, CASK, CATSPER1, CATSPER3, CATSPER4, CATSPERB, CATSPERD, CAV1, CC2D2A, CCDC40, CCSAP, CDHR1, CDK20, CEP164, CEP20, CEP250, CEP290, CEP41, CETN1, CETN2, CETN3, CFAP20, CFAP221, CLTB, CNGA3, CNGB3, CPLANE2, CROCC, CYRIB, CYS1, DAW1, DHRS3, DLD, DNAAF1, DNAAF11, DNAAF19, DNAH1, DNAH10, DNAH11, DNAH12, DNAH14, DNAH2, DNAH3, DNAH5, DNAH6, DNAH7, DNAH8, DNAH9, DNAI1, DNAI2, DNAL4, DRC1, DRC4, DRC7, DYNC2H1, DYNC2I1, DYNC2LI1, DZIP1, DZIP1L, EFHC1, ENKUR, EPS15, EVC, EVC2, FAM161A, FLACC1, FSCB, GAPDHS, GLI1, GLI2, GLI3, GLIPR1L1, GNAT1, GNAT2, GNAT3, GNB1, GNGT1, GPR161, GRK1, GRXCR1, GUCA1A, GUCA1B, GUCA1C, GUCY2D, GUCY2F, HIF1A, HNF1A, HTR6, IFT140, IFT172, IFT20, IFT25, IFT27, IFT38, IFT46, IFT52, IFT56, IFT57, IFT70A, IFT74, IFT80, IFT81, IFT88, INHA, INPP5E, INVS, IQCB1, IQUB, KCTD10, KIF19, KIF27, KIF3A, KIF5B, KIF7, KLC2, KLC3, KNCN, LCA5, LDHA, LDHC, MACIR, MAK, MAPT, MCHR1, MERTK, MKKS, MKS1, MYO3B, MYO5A, MYO7A, MYOC, NAPEPLD, NAXE, NEK8, NHERF1, NME5, NPHP1, NPHP3, NPHP4, OCRL, ODAD1, ODF2, ODF4, OFD1, OPN1SW, OXCT2, PACRG, PAFAH1B1, PCARE, PCDH15, PDC, PDE6A, PDE6B, PDE6G, PDZD7, PHLPP2, PKD1L1, PKD2, PKHD1, PKM, PPEF2, PRKACA, PRKCA, PROM1, PROM2, PRPH, PSEN1, PSEN2, PTCH1, PTGS1, PTPDC1, PTPN23, PTPRK, RAB10, RAB27A, RAB8A, RHO, ROM1, ROPN1B, ROPN1L, RP1, RP1L1, RP2, RPGR, RPGRIP1, RPGRIP1L, RSPH4A, RSPH9, RTTN, SAG, SHANK2, SHANK3, SLC25A31, SLC26A3, SLC9C1, SMO, SNTN, SORD, SPA17, SPAG16, SPAG17, SPAG4, SPAG6, SPEF1, SPEF2, SSTR3, STOML3, SUFU, TAS2R4, TAS2R43, TAS2R46, TBC1D32, TBCC, TCTN1, TCTN2, TEKT1, TEKT2, TEKT3, TEKT4, TEKT5, TIMP2, TMEM138, TMEM17, TMEM216, TMEM231, TMEM237, TMEM67, TOPORS, TPGS1, TRPV4, TSGA10, TSPEAR, TSSK1B, TTBK2, TTC8, TTLL11, TTLL3, TTLL4, TTLL5, TTLL6, TTLL7, TTLL8, TTLL9, TUBB4A, TUBG1, TULP1, TULP3, TXNDC2, UMOD, UNC119B, USH1C, WDPCP, WDR11, WDR19, WDR35, WHRN
Column: 41419_2023_5720_MOESM3_ESM.xlsx-GO0005929_CILIUM-Unnamed_14
Caption: latter only significantly enriched by MCIDAS (Fig. 1D, Supplementary Fig. S2, and Supplementary Table **S3**)  Supplementary Table S3

Genes (231): ABCA4, ACTL7A, ADCY3, ADCY5, ADCY6, AHI1, AK1, AK2, AKAP3, AKAP4, ALMS1, ANKMY2, ANXA1, APP, ARL13B, ARL3, ARL6, ARR3, ATP2B2, ATP6V1D, BBS1, BBS10, BBS2, BBS4, BBS5, BBS7, CABYR, CASK, CATSPER1, CATSPER3, CATSPER4, CAV1, CCDC40, CEP164, CEP250, CEP290, CETN1, CETN2, CETN3, CLTB, CNGA3, CNGB3, CROCC, CYRIB, CYS1, DHRS3, DLD, DNAAF11, DNAAF19, DNAH1, DNAH10, DNAH11, DNAH12, DNAH14, DNAH2, DNAH3, DNAH5, DNAH6, DNAH7, DNAH8, DNAH9, DNAI1, DNAI2, DNAL4, DRC4, DYNC2H1, DYNC2I1, DYNC2LI1, DZIP1, DZIP1L, EFHC1, EPS15, EVC, EVC2, FLACC1, GAPDHS, GLI1, GLI2, GLI3, GLIPR1L1, GNAT1, GNAT2, GNAT3, GNB1, GNGT1, GPR161, GRK1, GUCA1A, GUCA1B, GUCA1C, GUCY2D, GUCY2F, HIF1A, HTR6, IFT140, IFT172, IFT20, IFT38, IFT52, IFT56, IFT57, IFT70A, IFT74, IFT80, IFT81, IFT88, INHA, INPP5E, INVS, IQCB1, KCTD10, KIF19, KIF27, KIF3A, KIF5B, KIF7, KLC2, KLC3, LCA5, LDHA, LDHC, MAK, MAPT, MCHR1, MERTK, MKKS, MKS1, MYO3B, MYO5A, MYO7A, MYOC, NAXE, NEK8, NHERF1, NME5, NPHP1, NPHP3, NPHP4, OCRL, ODAD1, ODF2, ODF4, OFD1, OPN1SW, OXCT2, PACRG, PAFAH1B1, PCDH15, PDC, PDE6A, PDE6B, PDE6G, PDZD7, PKD1L1, PKD2, PKHD1, PPEF2, PRKACA, PRKCA, PROM1, PROM2, PRPH, PSEN1, PSEN2, PTCH1, PTGS1, PTPDC1, PTPN23, PTPRK, RAB10, RAB27A, RAB8A, RHO, ROM1, ROPN1B, ROPN1L, RP1, RP1L1, RP2, RPGR, RPGRIP1, RTTN, SAG, SHANK2, SHANK3, SLC25A31, SLC26A3, SMO, SORD, SPA17, SPAG16, SPAG17, SPAG4, SPAG6, SSTR3, STOML3, SUFU, TAS2R4, TAS2R43, TAS2R46, TBCC, TEKT1, TEKT2, TEKT3, TEKT4, TIMP2, TMEM138, TMEM17, TMEM67, TOPORS, TRPV4, TSGA10, TTBK2, TTC8, TTLL11, TTLL3, TTLL4, TTLL5, TTLL6, TTLL7, TTLL9, TUBG1, TULP1, TULP3, TXNDC2, UMOD, UNC119B, USH1C, WDR19, WDR35, WHRN
Column: 41419_2023_5720_MOESM3_ESM.xlsx-GO0005929_CILIUM-Unnamed_15
Caption: latter only significantly enriched by MCIDAS (Fig. 1D, Supplementary Fig. S2, and Supplementary Table **S3**)  Supplementary Table S3

Genes (110): ABL1, CDS1, CDS2, CGAS, CHRAC1, CMAS, COASY, CRCP, CRPPA, CTDP1, DNTT, EIF2B3, FICD, FLAD1, FPGT, GALT, GDPGP1, GMPPA, MED20, MED21, MOCS3, MTPAP, MYBBP1A, NANS, NEXMIF, NMNAT1, NMNAT2, NMNAT3, OAS1, OAS2, OAS3, PAPOLA, PAPOLB, PAPOLG, PAPSS1, PAPSS2, PCYT1A, PCYT1B, PCYT2, PNPT1, POLA1, POLA2, POLB, POLD1, POLD2, POLD3, POLD4, POLE, POLE2, POLE3, POLE4, POLG, POLG2, POLH, POLI, POLK, POLL, POLM, POLN, POLQ, POLR1A, POLR1B, POLR1C, POLR1D, POLR1E, POLR1F, POLR1G, POLR1H, POLR2A, POLR2B, POLR2C, POLR2D, POLR2E, POLR2F, POLR2G, POLR2H, POLR2I, POLR2J, POLR2K, POLR2L, POLR3A, POLR3B, POLR3C, POLR3D, POLR3F, POLR3G, POLR3H, POLR3K, POLRMT, PRIM1, PRIM2, PTGES3, REV1, REV3L, RNGTT, RPAP1, TENT2, TENT4A, TENT4B, TEP1, TERT, THG1L, TRNT1, TUT1, TUT4, TUT7, UAP1, UAP1L1, UGP2, USP14
Column: 41419_2023_5720_MOESM3_ESM.xlsx-GO0016779_NUCLEOTIDYLTRANSFERAS-Unnamed_1; 41419_2023_5720_MOESM3_ESM.xlsx-GO0016779_NUCLEOTIDYLTRANSFERAS-Unnamed_14
Caption: latter only significantly enriched by MCIDAS (Fig. 1D, Supplementary Fig. S2, and Supplementary Table **S3**)  Supplementary Table S3

Genes (98): ABL1, CDS1, CDS2, CHRAC1, CMAS, COASY, CTDP1, DNTT, EIF2B3, FLAD1, FPGT, GALT, GMPPA, MOCS3, MYBBP1A, NANS, NMNAT1, NMNAT2, NMNAT3, OAS1, OAS2, OAS3, PAPOLA, PAPOLB, PAPOLG, PAPSS1, PAPSS2, PCYT1A, PCYT1B, PCYT2, PNPT1, POLA1, POLA2, POLB, POLD1, POLD2, POLD3, POLD4, POLE, POLE2, POLE3, POLE4, POLG, POLG2, POLH, POLI, POLK, POLL, POLM, POLN, POLQ, POLR1A, POLR1B, POLR1C, POLR1D, POLR1E, POLR1F, POLR1G, POLR1H, POLR2A, POLR2B, POLR2C, POLR2D, POLR2E, POLR2F, POLR2G, POLR2H, POLR2I, POLR2J, POLR2K, POLR2L, POLR3A, POLR3B, POLR3C, POLR3D, POLR3F, POLR3G, POLR3H, POLR3K, POLRMT, PRIM1, PTGES3, REV3L, RNGTT, RPAP1, TENT2, TENT4B, TEP1, TERT, THG1L, TRNT1, TUT1, TUT4, TUT7, UAP1, UAP1L1, UGP2, USP14
Column: 41419_2023_5720_MOESM3_ESM.xlsx-GO0016779_NUCLEOTIDYLTRANSFERAS-Unnamed_2; 41419_2023_5720_MOESM3_ESM.xlsx-GO0016779_NUCLEOTIDYLTRANSFERAS-Unnamed_15
Caption: latter only significantly enriched by MCIDAS (Fig. 1D, Supplementary Fig. S2, and Supplementary Table **S3**)  Supplementary Table S3

Genes (430): ACTB, ADD1, AGTR2, AHR, AIP, ANKRD1, ANKRD42, APBB1, APBB2, APEX1, AR, ARHGEF2, ARID5A, ARNT, ARNT2, ARRB1, ASCL1, ASXL1, ATF2, ATF7, BAZ1B, BCL10, BCL2, BCOR, BEX1, BHLHE40, BHLHE41, BMAL1, BPTF, BRD7, BRF1, BRMS1, C1QBP, CAMTA2, CAND1, CAND2, CBX5, CD34, CDKN2A, CEBPA, CEBPB, CEBPG, CENPF, CHD4, CIITA, CITED2, CNOT1, CNOT2, COMMD6, COMMD7, CREB1, CREBBP, CREG1, CSNK2B, CTBP1, CTNNB1, DACT2, DAXX, DDIT3, DDX3X, DGKQ, DHX33, DHX9, DIP2A, DIP2B, DIP2C, DMAP1, DNAJA3, DNMT1, DOT1L, DR1, DRAP1, DRG1, E2F1, E2F2, E2F4, E2F5, EGR1, EGR2, ENPP2, EOMES, EP300, EPAS1, EPN1, ERCC1, ERCC3, ERCC4, ESR1, ESRRB, ETS1, FAF1, FAM89B, FHL2, FIGLA, FLNA, FOS, FOSB, FOXA1, FOXA2, FOXA3, FOXB1, FOXB2, FOXC1, FOXC2, FOXD1, FOXD2, FOXD3, FOXD4, FOXD4L1, FOXE1, FOXE3, FOXF1, FOXF2, FOXG1, FOXH1, FOXI1, FOXI2, FOXI3, FOXJ1, FOXJ2, FOXJ3, FOXK1, FOXK2, FOXL1, FOXL2, FOXM1, FOXN1, FOXN2, FOXN3, FOXN4, FOXO1, FOXO3, FOXO4, FOXP1, FOXP2, FOXP3, FOXP4, FOXQ1, FOXR1, FOXR2, FOXS1, GAS2L1, GATA1, GATA2, GATA3, GATA4, GATA6, GCM1, GFI1B, GMNN, GNPTAB, GPX3, GSC, GSK3B, GTF2A1, GTF2A2, GTF2B, GTF2F1, HAND1, HAND2, HCLS1, HDAC1, HDAC11, HDAC2, HDAC3, HDAC4, HDAC5, HDAC7, HDAC8, HDAC9, HDGF, HES1, HES2, HES3, HES4, HES5, HES6, HES7, HEY1, HEY2, HEYL, HHEX, HIF1A, HIF1AN, HIPK2, HMGA1, HMGA2, HMGB1, HMGN3, HNF1A, HNF4A, HOXA7, HTT, HYAL1, ID3, ID4, IFI16, IGHMBP2, INSIG2, IRF4, ISL1, JMJD1C, JUN, KAT2B, KAT5, KAT6A, KAT6B, KAT8, KCTD1, KDM1A, KLF4, LCOR, LDB1, LEF1, LMO2, LMO4, LRIF1, MAD2L2, MAFB, MAP3K10, MAPK1, MAPK14, MAPK9, MDFI, MDFIC, MECP2, MED1, MED12, MED13, MED14, MED16, MED17, MED24, MED30, MED4, MED6, MEF2A, MEF2C, MEF2D, MEIS2, MIXL1, MKX, MLX, MLXIPL, MSX2, MTA1, MTA2, MTDH, MTOR, MYBBP1A, MYC, MYOCD, MYOD1, NAAA, NAB1, NAB2, NACA, NACA2, NBN, NCOA3, NCOA6, NCOR1, NEUROD1, NFATC1, NFE2L2, NFIA, NFKB1, NFKBIA, NFKBID, NFYB, NHLH2, NIF3L1, NKX2-2, NKX2-5, NKX3-1, NLK, NOC2L, NPM1, NR0B1, NR0B2, NR1H2, NR1H4, NRIP1, NSD1, NUP62, OASL, PARD6A, PARP1, PAX6, PAXBP1, PBX1, PBX2, PDCD11, PDX1, PHF12, PIM1, PITX2, POU1F1, POU5F1, PPARA, PPARG, PPARGC1A, PPID, PPP1R13L, PRAME, PRAMEF1, PRAMEF10, PRAMEF12, PRAMEF14, PRAMEF2, PRAMEF20, PRAMEF8, PRDM5, PRKDC, PRMT2, PSIP1, PSMC1, PSMC5, PSMD10, PSMD9, PURA, RARA, RARG, RB1, RBBP8, RBFOX2, RBL1, RBPJ, RELA, REST, RNF19A, RNF25, RNF4, RPS3, RPTOR, RUNX2, RXRA, SETD3, SETD6, SIN3A, SIRT1, SIRT2, SKI, SMAD2, SMAD3, SMAD4, SMARCA4, SMARCB1, SMARCD3, SNF8, SNW1, SORBS3, SOST, SOX10, SOX17, SOX8, SOX9, SP1, SP100, SPEN, SPI1, SRF, SRI, SRY, STAT3, STING1, STK36, STK4, SUFU, SUMO1, TAF1, TAF11, TAF12, TAF1B, TAF1L, TAF4B, TAF7, TAL1, TBL1X, TBP, TBX20, TBX3, TBX5, TBX6, TBXT, TCERG1, TCF21, TCF3, TCF4, TCF7L2, TFDP1, TFDP2, THRA, THRAP3, TLE1, TLE4, TNFRSF10A, TOB2, TP53, TP53BP1, TP53BP2, TP73, TPT1, TRAPPC2, TRERF1, TRIB1, TRIB2, TRIM11, TRIM32, TRIP12, TSC22D3, TWIST1, UBA2, UBE2I, UBXN7, UIMC1, USF1, USF2, USP7, VDR, VHL, WFS1, WWP2, YEATS2, YWHAZ, ZFPM1, ZFPM2, ZMYND8, ZNF703, ZNHIT3
Column: 41419_2023_5720_MOESM3_ESM.xlsx-GO0008134_TRANSCRIPTION_FACTOR-Unnamed_1; 41419_2023_5720_MOESM3_ESM.xlsx-GO0008134_TRANSCRIPTION_FACTOR-Unnamed_14
Caption: latter only significantly enriched by MCIDAS (Fig. 1D, Supplementary Fig. S2, and Supplementary Table **S3**)  Supplementary Table S3

Paper: PMC10023806 (part 1 of 2)
